Paper: PMC2990476
Gene lists read by software from the paper's tables and supplementary files (Rummagene). Names were converted to human gene symbols, whatever the organism studied; row order is not kept.

Column: v1.xml-Table_3-Gene
Genes (15): ADORA2A, AKT2, APOB, APOL5, CHRM2, CYP1A2, DRD2, FASN, GNB3, GYS2, NOS3, OLR1, PIK3CA, PIK3CB, SLC6A4
